Paper: PMC6021271
Source: Rummagene, which extracts columns of genes from supplementary tables. Genes are given as human symbols even where the study used another organism, and not in the table's order.

Column: main.nxml--Gene_symbol
Caption: Finally, we obtained 15 genes (**Table 2**)  The P values, HR and coefficients of 15 genes in overall survival prediction model for the TCGA cohortFKRPSEL1LIGFALSPNMA2ARHGAP8PHF3HMG20BLPHN3NPYEPHB2NNMTC1QTNF3FABP5MTRRITPR1
Genes (15): ADGRL3, NNMT, ITPR1, IGFALS, EPHB2, HMG20B, MTRR, PNMA2, SEL1L, NPY, C1QTNF3, ARHGAP8, FKRP, FABP5, PHF3
